Source: Rummagene, which extracts columns of genes from supplementary tables. Genes are given as human symbols even where the study used another organism, and not in the table's order.

Genes (10): ASB2, CUX2, CXCL2, DLX2, FRZB, MIP, MMP10, SPAG5, THEMIS2, TRIM3
Column: fgene-13-855557.nxml--Gene_symbol
Caption: were generated via using MCODE plugin in Cytoscape, and 10 hub genes were obtained (**Table 4**)  Hub gene obtained by MCODE plug-in of CytoscapeMMP10TRIM3THEMIS2DLX2SPAG5MIPASB2CXCL2CUX2FRZB

Paper: PMC8971206
